Paper: PMC3001621
Source: Rummagene, which extracts columns of genes from supplementary tables. Genes are given as human symbols even where the study used another organism, and not in the table's order.

Column: v1.xml-Table_1-Protein_Name
Genes (5): CASQ2 FKBP1B HRC PLN TRDN
